Paper: PMC7068649
Source: Rummagene, which extracts columns of genes from supplementary tables. Genes are given as human symbols even where the study used another organism, and not in the table's order.

Column: ol-19-04-2846.nxml--Gene
Caption: relevant hub genes were selected according to the degree of connectivity in PPI networks (**Table I**)  Top 15 hub genes with highest degree of connectivityALBVEGFATOP2AEGFREGFEHHADHMYCCD44GLDCALDH7A1ENO2CSF1RALDH3A2ALDH1B1ALDH4A1
Genes (15): ALB, EGF, ALDH3A2, CD44, TOP2A, ENO2, EHHADH, CSF1R, MYC, VEGFA, ALDH4A1, ALDH7A1, GLDC, EGFR, ALDH1B1
